Paper: PMC10951899
Source: Rummagene, which extracts columns of genes from supplementary tables. Genes are given as human symbols even where the study used another organism, and not in the table's order.

Column: mmc1.pdf-4-Gene
Genes (20): TPR, RGS2, UCHL5, DLC1, PDCD10, PABPC4L, EPHA7, ITGAV, NAF1, GBE1, ASCC3, KIAA0825, ZC3H15, SERPINI1, SPOPL, FAM171B, RO60, CADM2, TMA16, ARB2A

Column: mmc1.pdf-5-EFHA2
Genes (11): IDO1, SMC2, ZNF365, FBXO33, SVIP, ARID5B, ZWINT, NRBF2, EGR2, ADO, RTKN2

Column: mmc1.pdf-6-Gene_names
Genes (10): BRINP3, B3GALT2, KYNU, CFH, RGS13, HNMT, PDC, NXPH2, KCNT2, LRP1B

Column: mmc1.pdf-7-ZNF804A
Genes (31): ADGRB3, FSTL5, GRIK2, ZSWIM2, TKTL2, FSIP2, SLITRK3, C8orf48, CDH9, TRMT9B, B3GALNT1, SPTSSB, MCHR2, SI, NPY5R, SGCZ, SIM1, EYS, CDH10, TRIM61, BCHE, FGF20, CAVIN2, TMEFF2, WDR49, POU5F2, NPY1R, CDH6, PCDH10, OTOL1, SERPINI2

Column: mmc1.pdf-8-ADAM32
Genes (29): LUZP2, SFRP1, OR13C8, OR13C2, TMPRSS15, LRFN5, FSCB, NCAM2, ZMAT4, OR13C4, NTS, ALX1, RHOBTB1, SLITRK1, PCDH15, OR13C3, CHODL, OR13C9, TMEM26, ADAM18, OR13F1, ADAM2, CYLC2, GRIN3A, SLITRK6, CABCOCO1, IDO2, OR13C5, PPP3R2
